Paper: PMC3017210
Source: Rummagene, which extracts columns of genes from supplementary tables. Genes are given as human symbols even where the study used another organism, and not in the table's order.

Column: pone.0014495.s004.xls-Sheet1-Gene_Name
Caption: **File S4**  AIMs.(0.04 MB XLS)  Click here for additional data file
Genes (110): ACKR1 ACKR3 ACVR1B CALM2 CAPZA3 CCND1 CMBL CNTN6 CNTNAP2 COL3A1 CSF3R CSMD1 CSNK1G1 DCUN1D1 DOK5 DPH2 DRD2 EFEMP2 ENAM EPN2 ETV6 EXOC6B FGF1 FIGN FTMT G6PC1 GADL1 GALNT17 GANC GUCY2D HAS2 HDAC5 HERC4 IPMK ITPR2 KBTBD7 KIF26B KLK7 KSR2 L3MBTL4 MACROD2 MC1R MICU1 MOXD1 MPHOSPH6 MT1HL1 MYCBP2 MYO1E NAV2 NECTIN3 NFE2L3 NIPA1 NRG3 NSMCE2 OCA2 OPCML P2RY2 PAG1 PARP14 PCDHGA9 PPP1R12A PPP2R2B PRDM16 PROX1 PTPRD RAB21 RAB3GAP1 RAI1 RALGPS1 RARB RHOA RUNX1 RYR3 SFPQ SGCD SIRAL2 SLC1A3 SLC22A3 SLC24A5 SLC30A9 SLC35F3 SLC45A2 SLC4A5 SLCO3A1 SMARCA2 SNAP91 SOX6 SPSB4 SPTBN1 STMN2 STRBP SULT1C4 TBC1D15 TBC1D21 TGM7 THSD7B TNF TNS1 TTC31 TYR VGLL3 VPS39 VRK1 WDR88 WFS1 XYLT1 ZDHHC13 ZEB1 ZFHX2 ZSCAN25
